Source: Rummagene, which extracts columns of genes from supplementary tables. Genes are given as human symbols even where the study used another organism, and not in the table's order.

Genes (43): SLC4A4 SLC12A1 ATP6V1B1 PHEX EMP2 PKD1 UMOD COL4A5 SLC4A1 GRHPR CLCNKB SLC12A3 AGXT PKHD1 CTNS KCNJ1 NPHS2 ATP6V0A4 COL4A3 SLC34A1 BSND CYP24A1 TTC21B CLCN5 LAMB2 FOXC1 AVPR2 PAX2 KANK2 OCRL CRB2 CUBN WT1 AQP2 DSTYK NR3C2 CASR SIX1 FN1 PKD2 COL4A4 EYA1 CEP290
Column: CGE-109-136-s001.docx-1-Genes

Genes (5): PKD1 PKD2 COL4A3 COL4A5 PKHD1
Column: CGE-109-136-s001.docx-3-Gene

Genes (8): COL4A5 COL4A3 TTC21B CYP24A1 CUBN PKD1 FN1 COL4A4
Column: CGE-109-136-s001.docx-4-Gene

Genes (5): UMOD ATP6V0A4 SLC12A3 GRHPR SLC4A4
Column: CGE-109-136-s001.docx-7-Gene

Paper: PMC12674980
